Gene lists read by software from the paper's tables and supplementary files (Rummagene). Names were converted to human gene symbols, whatever the organism studied; row order is not kept.

Genes (8): ASIP, EBF2, EDN3, MC1R, MITF, NPR2, PCNA, RXFP2
Column: 12864_2018_4447_MOESM10_ESM.xls-Sheet1-Candidate_gene
Caption: study, implemented in the software program CAVIAR [26] (see Methods). We tested up to **10**  Selection signatures with more than one independent SNP. Posterior probabilities for one to 10 independent SNPs. (XLS 26 kb)

Genes (164): AAR2, ADAMTS9, ADAR, ADARB2, ALOX15, ALX4, ANKRD55, ARHGEF4, ARPC1A, ASXL3, ATF3, ATG10, ATP5MC3, BATF3, BCAM, BET1L, BMP3, BMP4, BNC2, BSND, C9orf43, CCDC180, CD79B, CD82, CDYL, CETN1, CETN3, CFAP20DC, CHRNA1, CHRNA9, CNFN, CNTN4, COG2, COL9A1, CPLANE1, CPXM1, CREB3L3, DAGLA, DDX50, DHRS7B, DNAJB9, DPYSL2, DPYSL3, EBF2, EDAR, EDN3, EDNRB, EEF1A1, EIF2S2, FAM184B, FAM221B, FER1L6, FGF5, FKBP4, FNDC3A, FOXI1, FRZB, FSHR, GHR, GLRX3, GOT2, GSPT1, HACE1, HHIP, HOXC13, HRAS, IFNAR2, IL31RA, INTS4, IP6K2, IPMK, IRF3, JAM3, KAT14, KCNT1, KDM4C, LCORL, LEMD3, LEPR, MC2R, MCMBP, MCU, MEPE, MINAR1, MITF, MRPL37, MSRB3, MSTN, MZT1, NDRG4, NEK10, NPR2, OSMR, OXCT1, PAX3, PCDH7, PDE4B, PELP1, PFKP, PHACTR3, PLOD2, POLR3A, PPM1K, PREP, PRMT1, PROCA1, PROKR2, RAB11FIP3, RALY, RB1CC1, RETNLB, RFC3, RHOH, ROR1, ROR2, RPL30, RXFP2, SCG2, SCG5, SCN11A, SEMA3G, SETBP1, SHQ1, SLC6A13, SLC6A20, SLC9A9, SLCO5A1, SNRPB, SOCS2, SPAG8, SPATS2L, SPEF2, SPINK5, SPIRE2, SPRED2, SSH2, SYNJ2BP, TAOK3, TARBP1, TCF25, TDRD10, TENM2, TIGD2, TMEM154, TMEM161B, TMEM184B, TMTC1, TOX2, TRHDE, TRPV3, TSPAN12, TUBA8, TUT7, TWSG1, TYRP1, UGDH, UGGT1, UNC5D, URB1, WIF1, ZDHHC14, ZNF133, ZNF804A, ZUP1
Column: 12864_2018_4447_MOESM4_ESM.xls-Sheet1-Best_gene
Caption: p-value in each region is referred to as the best SNP in Additional file **4**  FLK and hapFLK results. FLK and hapFLK regions under selection for FLK and hapFLK results. (XLS 102 kb)

Genes (14): ADAMTS9, BNC2, EBF2, EDN3, EDNRB, MC1R, MITF, MSRB3, MSTN, NPR2, OXCT1, RXFP2, SOCS2, TYRP1
Column: 12864_2018_4447_MOESM4_ESM.xls-Sheet1-Candidate_gene
Caption: p-value in each region is referred to as the best SNP in Additional file **4**  FLK and hapFLK results. FLK and hapFLK regions under selection for FLK and hapFLK results. (XLS 102 kb)

Paper: PMC5778797
